Paper: PMC10361531
Source: Rummagene, which extracts columns of genes from supplementary tables. Genes are given as human symbols even where the study used another organism, and not in the table's order.

Column: pntd.0011477.s003.xls-Cluster1_diff_with_annotation-Symbol
Caption: the top 10 cluster-specific genes (Fig 2C). All the cluster-specific markers were provided in **S1 Table**  All the cluster-specific markers.(XLS)  Click here for additional data file
Genes (97): CKAP2, HNRNPH1, H4C3, LRRC75A, MT-CO2, TXNRD1, PRC1, NUSAP1, HMMR, SMC2, MT-ATP8, H1-4, H1-1, MBD2, HNRNPA2B1, UBE2C, HMGN1, EGR1, KIF2C, KIF20B, NSD2, DEK, MT-ND4L, ANLN, PCLAF, HELLS, TMPO, HMGB1, PBK, MAZ, ARL4C, KLF6, CEP55, RRM2, MT-CO1, PRR11, SMC4, MT-ND2, H1-2, RAD21, MT-ND4, BIRC5, KNL1, STMN1, MT-ND3, MT-ND1, ASPM, H2AZ1, UBE2M, SPC24, SGO2, TUBA1C, PTTG1, ITGA2, TOP2A, AURKA, SMC1A, CDK1, H2AX, CDC20, CENPU, STC1, CENPE, NUCKS1, CKS2, PLK1, H1-5, TUBB4B, CCNB1, DEPDC1, MT-ND5, H1-10, TUBA1B, AXL, TPX2, ARHGAP11A, KPNA2, KCNMA1, UBE2S, GTSE1, TFPI2, ANP32E, DIAPH3, DLGAP5, YWHAE, MAP4K4, H1-3, HMGB2, MT-ATP6, PLCG2, MT-CYB, H2AC20, MT2A, MKI67, HES1, CENPF, MT-ND6

Column: pntd.0011477.s003.xls-Cluster2_diff_with_annotation-Symbol
Caption: the top 10 cluster-specific genes (Fig 2C). All the cluster-specific markers were provided in **S1 Table**  All the cluster-specific markers.(XLS)  Click here for additional data file
Genes (98): C11orf96, FOS, HTRA1, CCN1, COL5A2, CHI3L1, TSLP, SLC5A3, MMP2, AKR1C1, UGCG, FBN1, ITGA10, PLPP3, BAALC, DCN, CA12, COL1A1, LMO4, CCDC85B, RCAN1, JUN, LTBP1, FOSB, FIS1, GREM1, COL1A2, CCL2, JUNB, CCN2, TTC3, PTX3, IGFBP5, FTH1, EID1, C1R, PKIG, PSD3, TPT1, SOX4, MRPS6, SPOCK1, COL6A3, YIF1A, NREP, CITED2, ITGA11, COL3A1, SGK1, IER3, ID2, SERPINE1, PPIB, SELENOM, SLC14A1, PCOLCE, BBLN, PRRX1, EEF1A1, IGFBP4, RPL10, HCFC1R1, NBL1, OLFM2, AKR1C2, PDGFRA, IGFBP3, PDLIM2, INHBA, MT1X, CXCL12, SOCS5, CCDC80, CEMIP, COL12A1, EEF2, CXCL8, DAB2, MAGED1, CAV1, KDELR3, RTL8C, ADAMTS1, ARID5B, BDNF, EFEMP1, COL6A1, SCG5, TMSB4X, FST, ARL4C, RABAC1, TNC, CST3, AKR1B1, SNX9, FN1, KCNMA1

Column: pntd.0011477.s003.xls-Cluster3_diff_with_annotation-Symbol
Caption: the top 10 cluster-specific genes (Fig 2C). All the cluster-specific markers were provided in **S1 Table**  All the cluster-specific markers.(XLS)  Click here for additional data file
Genes (96): SQSTM1, CTSL, TKT, ARL6IP5, ACO1, CAVIN3, IFI27L2, SNAI2, BNIP3L, SDCBP, BEX3, DST, AKR1C2, ACAT2, IDI1, MMP2, ID2, CST3, GPNMB, GRN, CTNNB1, LUM, FN1, RND3, N4BP2L2, SNED1, FDFT1, MEDAG, FTH1, DCN, LTBP1, AKR1C3, HCFC1R1, ANGPTL2, LRP1, PHKG1, HTRA1, SNX9, PDGFRA, CTSB, CAMK2N1, MMP1, CTSA, MT-ND6, NUPR1, WTAP, AKR1B1, ITM2B, FAM20C, COL1A2, SLC5A3, PSAP, SVIL, FASN, ITGA11, NQO1, SAT1, PNRC1, APLP2, TCEAL4, AKR1C1, HMGCS1, SLFN5, FADS1, NAMPT, PRUNE2, HLA-DRA, G6PD, CCL2, CYTL1, IDH1, SOX4, FTL, SOD2, APP, DAB2, COL3A1, LRRC75A, PDGFRB, DBI, LGALS3, EPAS1, CHI3L1, S100A6, MSMO1, PSD3, INSIG1, C1R, CCDC102B, NNMT, FDPS, SCD, MRPS6, IFITM3, ETV1, C1S

Column: pntd.0011477.s003.xls-Cluster4_diff_with_annotation-Symbol
Caption: the top 10 cluster-specific genes (Fig 2C). All the cluster-specific markers were provided in **S1 Table**  All the cluster-specific markers.(XLS)  Click here for additional data file
Genes (100): CDKN2C, PDLIM7, SERPINH1, CSRP1, ACTR3, CALM1, PDLIM1, BRI3, HLA-B, PSME2, NNMT, MSRB3, WDR1, TLN1, TUBA4A, CSTB, SERPINB6, CALD1, ID3, IGFBP7, HLA-A, CLIC1, ARPC2, ACTR2, MYADM, ANXA1, TFPI, AEBP1, TPM3, CD81, MYL9, PFN1, COX20, ILK, CCN1, PPDPF, CTSZ, PRXL2A, MCAM, KCNMB1, FIBCD1, LOXL3, TAGLN, ACTA2, ACTN1, PHLDA2, PLAAT3, CCN2, KRT7, CRIP2, THBS1, VASN, MYL6, EDIL3, MYLK, VASP, TGFB1I1, CFL1, SERINC2, ARPC5, TPM2, NHERF2, FADS3, RAC2, COL4A2, ECM1, CTSD, S100A16, COL4A1, ACTB, FSTL3, CCDC107, MYL12A, ACTG2, CARHSP1, HLA-C, ANXA6, COL13A1, SRGN, RAB32, ENG, LRRC17, CALM2, FERMT2, TPM1, WNT7B, ITGA5, TPM4, PPIC, BASP1, FBLIM1, ANPEP, ATP1B1, HACD1, PFDN2, MYL12B, NR2F2, CNN2, PLP2, S100A11

Column: pntd.0011477.s003.xls-Cluster5_diff_with_annotation-Symbol
Caption: the top 10 cluster-specific genes (Fig 2C). All the cluster-specific markers were provided in **S1 Table**  All the cluster-specific markers.(XLS)  Click here for additional data file
Genes (100): KNL1, ANLN, UBE2C, SGO2, HMGB3, CDK1, KPNA2, CCNB1, PCLAF, CENPE, KIF23, TUBA1C, CDC20, NUF2, H1-3, CDCA3, H2AX, FST, PRR11, ID1, ARL6IP1, TNFRSF12A, SAP30, CDKN3, GTSE1, TPX2, NUSAP1, UBE2T, KIF2C, FOS, DEPDC1, TYMS, ALYREF, KIF20B, CKS2, DBF4, TUBB6, TUBA1B, CKS1B, IER2, AURKA, ID3, CENPF, CENPW, ASPM, RRM2, DIAPH3, FOSB, CXCL8, JPT1, HMGB2, CEP55, PA2G4, RANBP1, CCNB2, SPC25, CDCA8, NDC80, MKI67, HMGB1, RAN, TACC3, ZWINT, STMN1, FOSL1, H1-5, CCNA2, PTTG1, KNSTRN, H4C3, TUBB, CCN1, HMGN2, SERPINE1, DLGAP5, H2AZ1, PBK, CKAP2L, UBE2S, BIRC5, RHEB, SPDL1, TUBB4B, PPP1R14B, DYNLL1, TMPO, DTYMK, DRAP1, MAD2L1, HSP90AA1, HMMR, ECT2, ODC1, AKAP12, TK1, CKAP2, CENPA, TOP2A, SMC4, PLK1

Column: pntd.0011477.s003.xls-Cluster6_diff_with_annotation-Symbol
Caption: the top 10 cluster-specific genes (Fig 2C). All the cluster-specific markers were provided in **S1 Table**  All the cluster-specific markers.(XLS)  Click here for additional data file
Genes (100): LYPLA1, PLPP5, RPL7, STC2, CHRAC1, TGM2, AP1S2, CYC1, NDUFB9, EIF4EBP1, FKBP1A, MTDH, VPS28, SERPINB2, SCG5, STC1, ZNF706, SQLE, JPT1, CXCL8, RAB2A, HMGN2, SPHK1, IGFBP5, CAV2, PBK, MOK, CAMK2N1, SDCBP, CTSL, FJX1, ARL6IP1, PUF60, PGF, RPS27, ENY2, ATAD2, MRPL15, RAD21, ACTG1, HAS2, TMEM158, FGFR1, FOXF2, LMNA, TGFBR2, SOD3, LMO4, UBE2S, PTN, GPAA1, CCND1, BOP1, FOS, INHBA, RPL22L1, TUBB6, VDAC3, LY6E, CDC20, CXCL3, SQSTM1, TM4SF1, MRPL13, CTSB, PLAU, CCDC85B, ADM, LGALS3, BEX1, TUBB4B, STEAP1, RPL8, TIMP1, DUT, YWHAZ, HSP90AA1, TAGLN2, RPL15, EIF3E, BTG1, PLP2, TUBA1C, ID1, MGLL, PHLDA1, RPL30, CALM2, THBS1, TFPI2, C12orf75, CTSC, COL6A2, DCAF13, EEF1D, RPS20, CKS2, RND3, FGF5, VIM

Column: pntd.0011477.s003.xls-Cluster7_diff_with_annotation-Symbol
Caption: the top 10 cluster-specific genes (Fig 2C). All the cluster-specific markers were provided in **S1 Table**  All the cluster-specific markers.(XLS)  Click here for additional data file
Genes (98): COTL1, BCAT1, MYL12B, NIBAN2, RANBP1, CORO1C, HNRNPA1, SRSF1, PALLD, STMN1, MIF, MT-ATP6, CCDC34, MT-ND4L, ANP32B, ENAH, TPM2, ACTG2, DYNC1LI2, ANP32E, LMNB2, MT-CO2, BIRC5, VGLL3, NEXN, TUBA1B, CALD1, TPM1, PTPN11, HDGFL3, PTBP1, MOCS2, ACTB, RRM2, ACTN1, MAP1B, KIF1C, PPIA, ACTA2, PSMC3IP, ANXA2, MYL12A, IRAK1, IPO5, RASSF3, MT-ND2, ARHGDIA, PSME2, PPP1R14B, PABPC1, PTTG1, MICAL2, HMGB1, ACTN4, NPM1, NHERF2, FBL, CSRP1, HNRNPA3, CKS1B, PCLAF, BANF1, HSPB1, TPM3, DRAP1, TUBA1C, MYL9, CFL1, PDLIM7, HMGB3, CENPB, DUT, MT-CYB, MAP4, MYL6, NUCKS1, ARHGAP11A, CALM1, HMGN2, EIF4G2, CLIC4, ODC1, TRAK2, ACTG1, MT-ND1, C12orf75, GNG12, MAZ, CCND1, CMPK1, CAVIN1, TAGLN, EIF5B, PFN1, HSP90AA1, RAB13, TPM4, TK1

Column: pntd.0011477.s003.xls-Cluster8_diff_with_annotation-Symbol
Caption: the top 10 cluster-specific genes (Fig 2C). All the cluster-specific markers were provided in **S1 Table**  All the cluster-specific markers.(XLS)  Click here for additional data file
Genes (100): CCDC124, EIF5A, TUBB, CHCHD2, HINT1, FAU, ATP5MC1, RPL18, FHL2, H2AZ1, ADRM1, RAN, BANF1, RPL11, SRM, EMP3, EIF4EBP1, PPP1R14B, ATP5MF, H4C3, ACTG2, RPS15, MYL9, FXYD5, EIF6, RPS12, RPL30, PSMB1, RPL18A, ACTG1, UBE2C, CUTA, STMN1, RPL7A, SEC61G, PPIA, RPL8, PRELID1, CYC1, PLP2, MIF, ATP5F1D, LSM2, PSME2, MZT2B, RPS5, SH3BGRL3, CFL1, RPL19, TUBB4B, RHOC, RPS3, PSMD8, MRPL12, RPS13, PRMT1, PRDX4, TUBA1B, ATP6V0B, COX5A, CKS2, LDHA, RPSA, RANBP1, ID1, GSTP1, NME1, TK1, TIMP1, GAPDH, MYDGF, DYNLL1, RPS23, CXCL8, RPL10, TAGLN, COPZ2, RPL28, PSMB3, TXNL4A, UBE2S, PFN1, TNFRSF12A, LGALS1, NDUFB11, AP2S1, PPDPF, ACTA2, DRAP1, AURKAIP1, PTTG1, RPL32, TUBA1C, TPI1, RPL29, TAGLN2, S100A10, CSRP1, LSM7, JPT1

Column: pntd.0011477.s003.xls-Cluster9_diff_with_annotation-Symbol
Caption: the top 10 cluster-specific genes (Fig 2C). All the cluster-specific markers were provided in **S1 Table**  All the cluster-specific markers.(XLS)  Click here for additional data file
Genes (99): HMGN2, FN1, LMCD1, PTX3, TIMP1, SPOCK1, ISG15, COL1A1, FST, RER1, GAS1, OLFM2, ADAMTS1, NPTX1, MYBPH, RPL5, PALMD, TENT5A, FUCA2, GSTM3, CBR1, CEMIP, IGFBP3, C1orf122, SRM, DNAJB4, THBS1, ARHGAP29, BEX1, PYCR1, IRX3, PPCS, TNC, FKBP11, ACTG1, GAMT, TUBA4A, CCDC80, PLK2, BAALC, CXCL8, MRPL20, CCN1, MT1X, PDIA6, JUNB, TNFRSF11B, SELENOF, YBX1, PDIA5, CNN3, NFIB, RPL22, SERPINH1, CAMK2N2, SMOC1, HSPB6, ITGA11, GNG5, CHI3L1, C12orf57, RPL11, SPARC, RPS2, DDOST, FOS, POSTN, FOSB, CCL2, EIF3I, MOK, GREM1, CCN2, LMO4, TIMP3, HSPB7, ATP5IF1, PTN, ENO1, SLC1A5, EBNA1BP2, PLOD1, CAPZB, MICOS10, FGF7, AURKAIP1, CTBS, FHL2, NR2F2, SH3GLB1, PTP4A2, NDUFS5, PARK7, COL1A2, CXCL12, IGFBP5, SCN3A, EFEMP1, S100A16

Column: pntd.0011477.s003.xls-Cluster10_diff_with_annotation-Symbol
Caption: the top 10 cluster-specific genes (Fig 2C). All the cluster-specific markers were provided in **S1 Table**  All the cluster-specific markers.(XLS)  Click here for additional data file
Genes (76): SRGAP1, POLR2J3, ITGA10, PLCG2, KANSL1, SUGP2, CACNA1A, WDFY2, ANKLE2, CDH13, SYNE1, DCLK2, PRKCA, ITGA11, FNIP1, GPATCH2L, DDX17, VMP1, GLS, DST, KMT2C, ATXN2, CHD9, PCSK7, PHKB, SYNJ2, ANKRD36C, APOLD1, NAV2, PNKP, SRGAP3, FANCA, PNN, TCF25, MIS18BP1, MAML2, SGIP1, DIAPH3, PRH1, AAK1, LUC7L3, TSC2, SEC24D, ANKRD12, ASH1L, RGMB, N4BP2L2, DLG1, UPF2, TRA2B, C19orf25, DDX5, AHI1, SLC4A7, SLC8A1, PDGFRB, ADAMTS6, ABI2, CCNL1, PILRB, ANKRD28, C21orf58, ARID1B, PRUNE2, BACH1, NKTR, BICD1, TTC14, FUS, MMS22L, HERC4, HMGA2, SPG7, RALGPS2, DOCK5, TLE4

Column: pntd.0011477.s003.xls-Cluster11_diff_with_annotation-Symbol
Caption: the top 10 cluster-specific genes (Fig 2C). All the cluster-specific markers were provided in **S1 Table**  All the cluster-specific markers.(XLS)  Click here for additional data file
Genes (93): MAFF, ATF4, HSPA9, DNAJB9, MKNK2, ADM, UPP1, TAF1D, OSER1, MANF, ATP6V1G1, TFPI2, PPIF, INHBA, RCAN1, SPINK1, RSRC2, ZFP36L1, SQSTM1, ATP6V0B, PTX3, SERP1, PNRC1, BTG1, DDIT3, DUSP1, DDIT4, SRSF7, BUD31, ARF4, RHOB, IL6, CXCL3, SLC3A2, GADD45B, RBBP6, MAFG, CAMTA2, DNAJA1, PPP1R15A, UFM1, SDF2L1, JUND, TXNIP, UBC, MED10, IRF1, CD55, RBM39, SAT1, DNAJC2, IFRD1, FBXO32, PLCG2, CXCL2, GADD45A, PTGS2, ZNF622, SRP19, EIF5, SERPINB2, NFKBIA, XBP1, MAP1LC3B, BRD2, HSPA5, HSP90B1, CEBPB, TRIB3, RND3, DNAJC3, SELENOK, HSPA1B, PMAIP1, ATF3, SPTY2D1, UBE2B, CCN2, CYCS, UBE2D3, HERPUD1, EIF1, IER2, TNFAIP6, SELENOS, CXCL8, PFDN2, EIF4A3, EIF4A2, C11orf96, CDKN1A, SESN2, IER3

Column: pntd.0011477.s003.xls-Cluster12_diff_with_annotation-Symbol
Caption: the top 10 cluster-specific genes (Fig 2C). All the cluster-specific markers were provided in **S1 Table**  All the cluster-specific markers.(XLS)  Click here for additional data file
Genes (98): RPL9, RPL24, RPL22, RPL19, TOMM7, ATP5MK, RPS7, SPATS2L, TOMM5, HINT1, RPS25, RPL38, COX7A2, RPS20, RPL37A, ELOB, RPLP1, COX17, RPS17, ATOX1, RPS12, RPL37, SERF2, RPS28, OST4, RPL10, MT1X, MT2A, MT-CO2, RPL27A, RPL13A, UQCRQ, MT-ND4, RPL7A, RPL11, TMA7, RPS15A, COMMD6, RPS15, RPL14, RPS3, LRRC75A, RPL34, FAU, SEC61G, RPS14, RPS16, RPL41, RPL35A, RPS21, RPL21, SEC61B, RPLP2, RPS24, RPL28, ATP5MC2, RPL18, MT-ND2, RBIS, RPS3A, PPDPF, ATP5F1E, RPS19, RPS13, RPL7, RPS27, ITGAE, RPS11, RPL23, RPL12, RPL36, HES1, RPL26, RPS23, COX8A, RPL32, LSM7, ATP5ME, RPS27A, RPL27, H2AZ1, RPL15, RPL22L1, KRT10, RPSA, TMSB10, RPL30, GNG5, RPS29, MT1E, H4C3, NAA38, UQCRH, RPL39, COPS9, RPL23A, NENF, UBA52
